Paper: PMC3585368
Gene lists read by software from the paper's tables and supplementary files (Rummagene). Names were converted to human gene symbols, whatever the organism studied; row order is not kept.

Column: pone.0057431.pdf-0-Unnamed_0
Genes (5): WEE1 RPL13A CCNA2 CCNB2 CCND1

Column: pone.0057431.s005.docx-0-Gene_symbol
Caption: **Table S1**  In vitro expression patterns of PI3K/Akt pathway genes. This table includes all genes that show tendency to be significantly up- or down- regulated with 0.5 mg/ml Reishi at a P value between 0.06 and 0.08 when where compared to vehicle controls. See Table 1 for genes that are significantly regulated and are analyzed at −1.4≥1.4 log2-fold changes.(DOCX)  Click here for additional data file
Genes (10): AKT3 EIF4E CTNNB1 RAF1 TSC1 PDPK1 PIK3R2 ILK TSC2 IGF1R
